Paper: PMC10024435
Source: Rummagene, which extracts columns of genes from supplementary tables. Genes are given as human symbols even where the study used another organism, and not in the table's order.

Column: 13148_2023_1460_MOESM14_ESM.xlsx-Table_S2-Table_S2_Source_and_function_of_36_histone_H4_methylation_H4M_related_regulators; 13148_2023_1460_MOESM14_ESM.xlsx-Table_S8-Table_S8_UniCox_regression_and_KM_analyses_for_36_H4M_regulators
Caption: Atlas (TCGA, https://portal.gdc.cancer.gov/) and International Cancer Genome Consortium (ICGC, https://dcc.icgc.org/) databases. Eight HCC cohorts (GPL3921-GSE**14**)  Additional file 14. Table S1. Basic information of hepatocellular carcinoma (HCC) datasets and external immunotherapy datasets included in this study. Table S2. Source and function of 36 histone H4 methylation (H4M) related regulators. Table S3. Primer sequences for qPCR. Table S4. The siRNA duplex sequences for functional experiments. Table S5. Microenvironment subtypes of HCC patients in TCGA. Table S6. Immune subtypes of HCC patients in TCGA. Table S7. TP53 mutation status of HCC patients in TCGA. Table S8. Intratumor heterogeneity score, proliferation score and Homologous Recombination Defects (HRD) score of HCC patients in TCGA-LIHC cohort. Table S9. UniCox regression and KM analyses for 36 H4M regulators. Table S10. Correlation analysis for 36 H4M regulators in meta-cohort. Table S11. Samples clustering in HCC RNA-seq meta cohorts. Table S12. Samples clustering in integrated external HCC cohorts. Table S13. Enrichment score of hallmark gene sets in HCC RNA-seq meta cohorts by GSVA analysis. Table S14. Enrichment score of HCC RNA-seq meta cohorts in cancer-related signatures. Table S15. Enrichment score of HCC RNA-seq meta cohorts in immune cell infiltration or immune signatures. Table S16. UniCox regression analysis for 133 hub genes. Table S17. The mRNA stemness index (mRNAsi) of HCC RNA-seq meta cohorts. Table S18. Immune response prediction by TIDE database. Table S19. Immunophenotype score predicted by TCIA database
Genes (36): TP53BP1, KMT2B, NSD2, PRMT5, RAD23A, PRMT7, KMT5A, PRMT3, CRB2, PHF2, LRWD1, MSL3, SMYD5, KMT5C, KMT5B, HEMK2, SMYD3, MBTD1, PRMT6, L3MBTL1, JMJD6, KDM4B, SMARCA4, KDM1A, PHF8, PRMT1, DNMT3A, KDM4A, SMYD2, RAD23B, FANCD2, TDRD3, NCAPD3, ORC1, PRMT2, NCAPG2

Column: 13148_2023_1460_MOESM14_ESM.xlsx-Table_S9-Table_S9_Correlation_analysis_for_36_H4M_regulators_in_meta-cohort
Genes (35): KMT2B, RAD23B, PRMT7, CRB2, MSL3, PHF2, TP53BP1, PRMT6, TDRD3, PRMT2, KMT5C, SMYD3, PRMT1, LRWD1, DNMT3A, PRMT5, KDM4A, L3MBTL1, NCAPD3, PRMT3, KDM4B, ORC1, NSD2, SMARCA4, KDM1A, MBTD1, RAD23A, JMJD6, KMT5B, KMT5A, NCAPG2, SMYD2, PHF8, SMYD5, FANCD2

Column: 13148_2023_1460_MOESM14_ESM.xlsx-Table_S9-Unnamed_1
Genes (34): KMT5A, KDM1A, KMT2B, SMYD2, DNMT3A, NCAPG2, PRMT5, TP53BP1, KDM4A, ORC1, MSL3, L3MBTL1, SMYD3, PHF8, HEMK2, RAD23A, RAD23B, MBTD1, TDRD3, PRMT1, KMT5B, FANCD2, KMT5C, PRMT3, SMYD5, CRB2, PRMT6, LRWD1, NCAPD3, PRMT7, PRMT2, KDM4B, SMARCA4, NSD2

Column: 13148_2023_1460_MOESM14_ESM.xlsx-Table_S15-Table_S15_UniCox_regression_analysis_for_133_hub_genes
Genes (133): KIF15, CENPH, KIF18A, TACC3, CDKN3, DEPDC1B, MAD2L1, E2F2, ZWILCH, MKI67, ANLN, MCM8, XRCC2, BRCA1, KIFC1, SGO1, CENPI, NCAPG, CDCA8, WDR62, SKA3, CKAP2L, CDCA5, POLQ, TCF19, CDCA2, CENPL, MYBL2, RHNO1, PRR11, CIP2A, NCAPH, TRIP13, FOXM1, MCM4, NDC80, E2F8, C4orf46, STIL, KPNA2, PLK4, TPX2, BIRC5, PLK1, CENPA, KIF2C, PCLAF, ECT2, ASF1B, PBK, CDC6, RACGAP1, PARPBP, CHEK1, MCM10, KIF23, CCNB2, BUB1, CBX1, GTSE1, SGO2, SPC25, SPDL1, INCENP, BUB1B, CENPF, RFC4, UBE2C, CCNB1, ZWINT, ORC6, TTK, KIF4A, ATAD5, CENPE, CDK1, MELK, CCNF, WDHD1, NCAPD2, TOP2A, MCM3, EXO1, KIF20A, HJURP, RAD51, MCM6, NSD2, KIF11, FANCI, NEK2, NUSAP1, CDCA4, TOPBP1, CDC25A, FEN1, DLGAP5, C5orf34, CEP55, ARHGAP11A, RRM2, NCAPG2, ORC1, CDT1, NUF2, DTL, CLSPN, CDC45, WDR76, CDCA3, RAD51AP1, MCM2, GINS1, SKA1, SHCBP1, HELLS, KIF18B, EZH2, LMNB1, DEPDC1, TICRR, MSH2, FANCD2, RAD54L, RBL1, CHAF1B, CDC20, CENPK, OIP5, KIF14, ERCC6L, UBE2T, PRC1
